Paper: PMC10331604 (part 2 of 3)
Source: Rummagene, which extracts columns of genes from supplementary tables. Genes are given as human symbols even where the study used another organism, and not in the table's order.

Column: Table_1.xlsx-DownDEGs_in_AD-GeneNames
Caption: and 206 upregulated genes in AD compared to the matched controls (Figure 2A and **Supplementary Table 1**)  Click here for additional data file
Genes (2028): AADAC, AAMP, ABAT, ABCA3, ABCA4, ABCB4, ABCB6, ABCB8, ABCB9, ABCC4, ABCC5, ABCC9, ABCD3, ABCD4, ABCF3, ABHD2, ABL2, ABLIM1, ABLIM3, ACAA1, ACADL, ACADM, ACADS, ACADSB, ACAT1, ACIN1, ACOT11, ACOX2, ACRV1, ACSL1, ACSL3, ACTA1, ACTB, ACTG2, ACTL6A, ACTL6B, ACTN2, ACTN3, ACTR1A, ACTR1B, ACTR2, ACTR3, ACVR1B, ACVR2A, ACYP1, ADAM10, ADAM12, ADAM22, ADAM28, ADAM8, ADAM9, ADAMDEC1, ADAR, ADCY7, ADD2, ADH1C, ADIPOR2, ADK, ADM, ADORA1, ADRA2C, ADRB2, AFM, AFP, AGL, AGPS, AGTPBP1, AGTR1, AHCYL1, AHSA1, AIM2, AK2, AKAP11, AKAP12, AKAP6, AKAP7, AKR1A1, AKR1B1, AKR1C1, AKR7A2, AKR7A3, ALAS1, ALB, ALCAM, ALDH1A3, ALDH2, ALDH3B1, ALDH5A1, ALDOB, ALKBH1, ALOX5, ALOX5AP, AMBP, AMD1, AMFR, AMHR2, AMOTL2, AMPD1, AMPH, ANAPC5, ANG, ANK1, ANK2, ANK3, ANKRD28, ANKRD7, ANPEP, ANXA11, ANXA4, ANXA5, ANXA6, ANXA7, AOX1, AP1S1, AP3B1, AP3B2, AP3S1, APAF1, APBB1, APC, API5, APOA1, APOB, APOBEC2, APOC3, APOM, AQP2, AQP3, AQP8, AQP9, ARCN1, ARF3, ARF4, ARF5, ARF6, ARFGEF1, ARFIP2, ARG1, ARG2, ARHGAP1, ARHGAP22, ARHGAP29, ARHGDIB, ARHGDIG, ARHGEF11, ARHGEF17, ARHGEF7, ARID4A, ARIH1, ARIH2, ARL2BP, ARL3, ARL4A, ARL4C, ARMC8, ARNT2, ARPC1A, ARPC5, ARSB, ART1, ASAH1, ASL, ASNS, ASPH, ATF2, ATF6, ATG10, ATG9A, ATP1B1, ATP2A1, ATP2B2, ATP4B, ATP6V0A2, ATP6V0B, ATP6V1A, ATP6V1B2, ATP6V1C1, ATP8A1, ATXN1, ATXN2, ATXN2L, ATXN3, ATXN7, AVIL, AZIN1, B4GALNT1, BAG1, BAP1, BASP1, BATF, BAZ2A, BAZ2B, BBLN, BBX, BCAP29, BCHE, BCKDK, BCL10, BCL2A1, BCL2L11, BCL9, BDKRB2, BDNF, BET1, BHMT, BIN1, BLK, BLVRA, BMP1, BMP5, BMP6, BNIP1, BNIP3, BPGM, BRD3, BRD8, BSN, BTG1, BTN2A1, BTN3A3, BTRC, BUB1B, BUB3, BZW1, C1S, C2, C4BPA, C5, C5orf22, C7, C9, CA1, CA3, CA9, CACNA1H, CACNA2D2, CACNB2, CAD, CADPS, CALB1, CALB2, CALCRL, CALD1, CAMLG, CANX, CAP1, CAPG, CAPN7, CAPZA2, CASP10, CASP8, CAST, CAV2, CBFB, CBL, CBLN1, CBR4, CBX3, CCDC85B, CCK, CCL20, CCL21, CCNA1, CCNA2, CCNB2, CCNC, CCND2, CCND3, CCNE2, CCNG2, CCNH, CCT2, CCT4, CCT6A, CCT7, CD14, CD151, CD163, CD1B, CD1C, CD1D, CD2, CD28, CD2BP2, CD36, CD38, CD3E, CD3G, CD44, CD48, CD5, CD53, CD55, CD58, CD59, CD5L, CD6, CD63, CD74, CD81, CD83, CD84, CD86, CD8A, CD9, CDA, CDC25A, CDC40, CDC42BPA, CDH15, CDH18, CDH3, CDK2, CDK2AP2, CDK8, CDK9, CDKL1, CDKN2C, CDKN3, CDO1, CDS1, CDX1, CDX2, CDYL, CEBPZ, CENPE, CEP135, CEP164, CEP290, CEP68, CFB, CFI, CFL1, CFTR, CGA, CHD1, CHD4, CHEK1, CHGA, CHKA, CHL1, CHML, CHRM3, CHST1, CHST2, CHSY1, CIB1, CIB2, CIITA, CILP, CIZ1, CKAP4, CKB, CKMT2, CKS2, CLCA2, CLCN3, CLCN6, CLDN10, CLEC2B, CLGN, CLIC4, CLK4, CLPX, CLSTN1, CLSTN3, CLTA, CLTB, CLU, CNGA1, CNKSR1, CNN3, CNNM2, CNOT8, CNTN1, COBLL1, COCH, COG5, COL10A1, COL15A1, COL17A1, COL7A1, COPB2, COPS2, COPS5, CORO2A, COX4I1, COX5A, COX5B, COX6A2, COX7A2, COX8A, CP, CPA1, CPA2, CPA3, CPA4, CPB2, CPE, CPEB3, CPLX2, CPNE3, CPOX, CPS1, CPSF4, CPSF6, CPT1A, CPT2, CR1, CR2, CRABP1, CRABP2, CRAT, CREBBP, CREBL2, CREG1, CRELD1, CRH, CRHBP, CRMP1, CROCC, CROT, CRTAP, CRYM, CSF3R, CSK, CSNK1A1, CSNK2B, CSRP3, CST6, CSTA, CSTPP1, CTBP2, CTDSPL, CTF1, CTH, CTNNA1, CTNNA2, CTNNAL1, CTNNB1, CTNNBIP1, CTRC, CTSB, CTSC, CTSD, CTSF, CTSK, CTSL, CTSS, CTTN, CUBN, CUL2, CUL4A, CUL5, CX3CL1, CXCL12, CXCL13, CXCL6, CYB5R1, CYP11A1, CYP17A1, CYP26A1, CYP27A1, CYP2U1, CYP3A4, CYP3A5, DAAM1, DACH1, DAD1, DAG1, DAO, DAP, DAPK1, DAZL, DBF4, DBH, DBI, DBN1, DCK, DCTN2, DCTN5, DDAH1, DDC, DDX1, DDX10, DDX18, DDX46, DDX6, DECR1, DEK, DENND4C, DES, DFFA, DGKB, DGKH, DGKI, DHCR24, DHCR7, DHX15, DHX30, DIAPH1, DIO1, DIO2, DKK1, DKK3, DKK4, DLG2, DMTF1, DNAAF11, DNAJA1, DNAJA3, DNAJB12, DNAJB4, DNAJB9, DNAJC3, DNAJC4, DNAJC6, DNAJC8, DNASE1L3, DNM1L, DNPEP, DNTT, DNTTIP2, DPEP1, DPF2, DPP6, DPYD, DPYS, DPYSL2, DPYSL3, DR1, DRAP1, DRC4, DST, DUS4L, DUSP11, DUSP2, DUSP4, DYNC1H1, DYNC1I1, DYNC1LI2, DYNLL1, DYNLT1, DYRK2, DYRK3, DZIP1, E2F4, EDEM1, EDIL3, EDNRA, EEA1, EEF1A1, EEF1E1, EFNA1, EFNA4, EGF, EGR1, EGR2, EGR3, EHHADH, EIF1B, EIF2B1, EIF2B2, EIF2S1, EIF4EBP2, EIF4G2, EIF4G3, ELAVL4, ELF3, ELK3, ELK4, ELMO1, ELOVL6, ELP4, EMILIN1, EML1, ENC1, ENDOG, ENO1, ENO2, ENPEP, ENPP1, ENPP4, ENSA, ENTPD5, EPB41L2, EPHA2, EPHA3, EPHA4, EPHB4, EPHX1, EPM2AIP1, ERBB3, ERBB4, ERCC3, EREG, ERH, ERP29, ESPL1, ESR1, ESRRA, ETF1, ETFA, ETFDH, ETS1, ETV1, ETV5, EXOSC9, EXT1, EXT2, EXTL1, EYA4, EZH2, F11, F12, F13A1, F2, F2RL1, F5, FAAH, FABP3, FABP6, FABP7, FADD, FADS2, FAM20B, FAM50B, FANCG, FARP1, FARP2, FAS, FAU, FBLN2, FBLN5, FBN1, FBN2, FBP2, FBXL14, FBXL18, FBXO11, FBXO28, FBXO9, FBXW2, FCER1A, FCGR2A, FCN1, FCN2, FCN3, FDPS, FDX1, FEN1, FES, FEZ1, FGA, FGF1, FGF4, FGF9, FGFBP1, FGL1, FH, FHL2, FKBP2, FKBP4, FKBP6, FLI1, FLT3, FMO1, FMO3, FMO5, FMOD, FNDC3A, FNTA, FOSL2, FOXA1, FOXF2, FOXM1, FPGS, FPGT, FRMPD1, FRZB, FSCN1, FST, FTH1, FUBP1, FUCA1, FURIN, FUS, FUT8, FXN, FXR1, FXYD2, FZD6, GAB2, GABBR1, GABRA1, GABRA2, GABRB1, GABRB2, GABRB3, GABRG2, GABRR1, GAD1, GAD2, GADD45A, GALE, GALNT3, GAS2, GAS6, GATA4, GATM, GBE1, GBF1, GCC2, GCG, GCH1, GCHFR, GCKR, GCLC, GCLM, GCNT1, GDF10, GDI2, GFER, GFI1, GFPT2, GFRA1, GFRA2, GGH, GHR, GLB1L, GLDC, GLIPR1, GLRB, GLRX, GLS, GLS2, GMDS, GMFB, GNAO1, GNAQ, GNB5, GNE, GNG4, GNL1, GNL2, GNL3L, GNPAT, GOLGA2, GOLGA3, GOLGA4, GOT2, GP2, GP9, GPA33, GPAA1, GPC1, GPD1, GPR12, GPR137B, GPR162, GPR176, GPR37L1, GPR6, GPSM3, GPT, GPX1, GPX2, GPX3, GRB14, GRHPR, GRIA2, GRIA4, GRIN1, GRIN2A, GRK4, GRK5, GRM3, GRM5, GRSF1, GSTA4, GSTM1, GSTM2, GSTM3, GSTM4, GSTM5, GSTO1, GSTP1, GTF2A2, GTF2E2, GTF2H1, GTF3A, GTF3C2, GUCA1A, GUCY2C, GUK1, GULP1, GUSB, GYG1, GYPA, GYPC, GZMA, GZMK, HABP2, HADHB, HAL, HAPLN1, HAS2, HAX1, HBB, HBEGF, HCLS1, HDAC2, HDAC4, HDAC9, HDGF, HDLBP, HEBP2, HEXA, HEXB, HFE, HHEX, HIBCH, HIF1A, HIP1, HIVEP1, HK1, HLA-DMB, HLA-DOA, HLA-DOB, HLA-F, HMBS, HMGA2, HMGCL, HMGCR, HMGCS1, HMGCS2, HMGN4, HNMT, HOXD1, HOXD9, HP, HPD, HPGD, HPS1, HRG, HRK, HS3ST1, HSD11B1, HSD17B4, HSD17B6, HSDL2, HSF1, HSP90AB1, HSPA4L, HSPA6, HSPB3, HSPD1, HSPE1, HSPG2, HTN1, HTN3, HTR2B, HTR6, HTRA1, HTRA2, HYOU1, ICA1, ID2, IDE, IDH1, IDI1, IFI27, IFI6, IFIH1, IFIT1, IFNGR1, IFT88, IGF2BP3, IGF2R, IGFBP1, IGFBP2, IGSF6, IL10RA, IL16, IL18R1, IL1R2, IL1RAP, IL6, IL6ST, IL7, IL7R, ILK, IMMT, IMPA1, IMPDH1, INA, ING2, ING3, INHBA, INHBB, INPP1, INPP4A, INPP4B, INPP5D, INPP5E, INPP5F, INPPL1, INS, INSL4, IPO13, IPO8, IQGAP2, IQSEC1, IRF2, IRF6, IRS1, ISL1, ITGA2, ITGA4, ITGA9, ITGAM, ITGB3BP, ITGBL1, ITIH2, ITIH3, ITIH4, ITPKA, ITPR1, ITPR3, IVD, JAK1, JAK2, JAKMIP2, JRK, JTB, JUN, KALRN, KATNA1, KATNB1, KBTBD11, KCNA5, KCNH2, KCNJ8, KCNK1, KCNK3, KCNMB1, KCNQ1, KCNQ3, KCNS3, KDELR2, KEL, KHK, KIAA0040, KIAA0319, KIAA0513, KIAA0586, KIF13B, KIF1A, KIF21B, KIF22, KIF3C, KIF5A, KIF5C, KIFAP3, KIFC3, KIT, KL, KLF10, KLF9, KLHL18, KLHL20, KLHL21, KLHL24, KNG1, KPNA4, KRIT1, KRT18, KRT5, KRT7, KTN1, KYNU, LAD1, LAMA2, LAMA4, LAMB1, LAMC1, LAMC2, LAMP1, LAMP3, LANCL1, LAPTM4B, LAPTM5, LARP4, LARS2, LCK, LCP2, LDB1, LDB2, LDHA, LDHB, LEFTY1, LGI1, LGMN, LIG4, LIMK1, LIN7A, LIPC, LIPF, LITAF, LMAN2, LMNB1, LMO1, LMO2, LMO3, LMO7, LMOD1, LOX, LOXL1, LOXL2, LPGAT1, LPL, LRCH3, LRP2, LRP6, LRP8, LRPPRC, LRRC15, LRRC17, LRRTM2, LSM3, LSM5, LSP1, LTB, LTBP1, LTBP2, LTBR, LY6H, LY86, LY96, LYN, LYPLA1, LYST, LYZ, MACF1, MAD2L1, MAD2L1BP, MAGI1, MAL, MAML1, MAN1A2, MAN2A2, MAN2C1, MAP2K1, MAP2K2, MAP2K5, MAP3K12, MAP3K4, MAP3K8, MAP4, MAP4K5, MAP7, MAPK10, MAPK14, MAPKAPK2, MAPRE3, MARCKS, MARCO, MARK2, MASP1, MAST4, MAT1A, MBNL1, MC1R, MCC, MCF2L, MCM2, MCM6, MDC1, MDFI, MDH1, MDM2, ME1, ME3, MEF2D, MEIS1, MEOX2, MEST, MET, MFAP2, MFN2, MGAT1, MGAT2, MGAT5, MGST2, MGST3, MICAL2, MITF, MKRN1, MLANA, MLF1, MLLT10, MLLT3, MLXIP, MME, MMP12, MMP14, MMP15, MMP2, MMP3, MMRN1, MNAT1, MNDA, MOG, MON1B, MPDZ, MPG, MPI, MPPED2, MPZL1, MRPL19, MRPL23, MRPL28, MRPL33, MRPL49, MSH6, MSX2, MT3, MTA1, MTF2, MTHFD1, MTHFD2, MTHFR, MTIF2, MTMR11, MTMR9, MTR, MTSS1, MTTP, MVK, MVP, MXD1, MYB, MYCBP2, MYF6, MYL3, MYL5, MYL6B, MYLK, MYO1E, MYO5A, MYO6, MYOM2, NACA, NAGPA, NAP1L1, NAP1L4, NAT2, NBN, NCK1, NCK2, NDRG1, NDST2, NDST4, NDUFA5, NDUFAB1, NDUFAF1, NDUFB1, NDUFB3, NDUFB6, NDUFC1, NDUFS2, NDUFS3, NDUFS4, NDUFS6, NEB, NEBL, NEK2, NELL1, NELL2, NEO1, NEUROD1, NFE2L2, NFE2L3, NFIL3, NFKBIE, NFX1, NISCH, NLGN1, NMB, NME5, NMI, NMT2, NMU, NNT, NOL7, NOVA1, NPAS2, NPC2, NPFF, NPM1, NPM3, NPPB, NPR1, NPTN, NPY, NPY1R, NQO2, NR0B2, NR1H3, NR1H4, NR1I3, NR3C1, NR3C2, NR4A1, NR4A2, NRAS, NRCAM, NRG1, NRGN, NRL, NRP1, NRXN1, NRXN3, NSMAF, NT5E, NTRK3, NUAK1, NUCB2, NUCLEOLIN, NUDT1, NUDT3, NUFIP1, NUP133, NUP153, NUP155, NUP93, NUP98, OAS1, OASL, OAT, ODC1, OGDH, OGG1, OLFM1, OPCML, OR2H1, ORM1, OSTF1, OTUD4, OVOL1, OXCT1, P2RY2, PAFAH1B2, PAFAH2, PAICS, PAK1, PANX1, PAPPA, PAPSS2, PARD6A, PARK7, PARVA, PAX2, PAX8, PBX1, PBX3, PCBD1, PCCB, PCDH1, PCF11, PCK2, PCM1, PCMT1, PCSK1, PCSK6, PCYOX1, PCYT1A, PDAP1, PDCD2, PDE1A, PDE1B, PDE2A, PDE4B, PDE4D, PDE5A, PDE6A, PDE6B, PDE6D, PDE6H, PDE8B, PDGFRA, PDGFRL, PDHX, PDIA2, PDK1, PDLIM5, PDZK1, PEA15, PEBP1, PEX10, PEX11A, PEX13, PEX14, PEX19, PEX5, PF4, PFKFB3, PFN2, PGAM2, PGC, PGD, PGGT1B, PGM1, PGM5, PGRMC2, PHC2, PHF14, PHIP, PHKB, PHKG2, PHYH, PHYHIP, PIAS3, PICALM, PIGC, PIGR, PIK3C2A, PIK3CG, PIK3R3, PIP, PIP5K1B, PITPNM1, PJA2, PKD2, PKIA, PKMYT1, PKP1, PKP4, PLA2G1B, PLA2G2A, PLAT, PLAU, PLCD1, PLCG2, PLCL1, PLEK, PLEKHA6, PLK2, PLK3, PLK4, PLOD3, PLS1, PLSCR1, PLXNC1, PLXND1, PNLIP, PNLIPRP1, PNN, PNOC, POLA2, POLR2B, POLR2K, POLR2L, POLR3G, POMC, POSTN, POU2F1, PPFIA2, PPID, PPIF, PPIH, PPL, PPM1G, PPOX, PPP1CB, PPP1CC, PPP1R11, PPP1R12A, PPP1R12B, PPP1R1A, PPP1R2, PPP1R3C, PPP1R7, PPP2R2A, PPP2R5A, PPP2R5B, PPP2R5C, PPP2R5D, PPP3CA, PPP6C, PRCP, PRDM2, PRDX2, PRDX3, PRF1, PRKAA1, PRKAB2, PRKACB, PRKAR2A, PRKAR2B, PRKCD, PRKCE, PRKCZ, PRKD1, PRL, PRLR, PRM1, PRMT2IP, PROM1, PRP4K, PRRX1, PRSS22, PRSS23, PRSS8, PSAP, PSD3, PSEN1, PSEN2, PSIP1, PSMA1, PSMA3, PSMA4, PSMB1, PSMB7, PSMB9, PSMC2, PSMC3, PSMD1, PSMD6, PSMD7, PSME1, PSPH, PSRC1, PTAFR, PTDSS1, PTEN, PTGER2, PTGER4, PTGFR, PTGS1, PTGS2, PTK7, PTP4A1, PTP4A3, PTPN11, PTPN12, PTPN21, PTPN22, PTPN3, PTPN4, PTPN6, PTPRB, PTPRC, PTPRCAP, PTPRD, PTPRF, PTPRG, PTPRK, PTPRN, PTX3, PURA, PXN, PYGL, QPCT, QPRT, R3HDM1, RAB11FIP2, RAB21, RAB30, RAB32, RAB3B, RABGAP1, RABGAP1L, RABIF, RAC1, RAD1, RAD21, RAD51, RAD51AP1, RAD54L, RAF1, RAG1, RALGPS1, RAMP1, RAMP3, RAN, RANBP2, RANBP9, RAP1A, RAP1B, RAP1GAP, RAP2A, RAPGEF1, RAPGEF2, RAPGEF4, RAPGEF5, RARB, RARRES1, RASGRF1, RASGRP1, RASGRP3, RASSF1, RASSF7, RB1, RB1CC1, RBBP6, RBM19, RBM5, RBM8A, RBMS1, RBMS3, RBP1, RCBTB2, RCE1, RCN1, RCN2, RDH16, RDX, RECK, REEP2, REG1B, REG3A, REL, RELN, RER1, RFC2, RFC4, RGS10, RGS11, RGS14, RGS2, RGS3, RGS4, RGS5, RHEB, RHO, RHOC, RHOG, RHOH, RIMS1, RIMS2, RIMS3, RIN1, RLBP1, RNASE1, RNASE2, RNF103, RNF13, RNF2, RNF40, RNF6, RNPS1, ROCK2, ROM1, ROR1, RORB, RORC, RPGRIP1, RPL11, RPL19, RPL30, RPL35, RPL41, RPL6, RPL8, RPL9, RPLP0, RPN1, RPS15A, RPS23, RPS24, RPS25, RPS29, RPS6KA1, RPS6KA2, RPS6KA4, RPS6KA5, RRAGA, RREB1, RRM2, RSU1, RTN1, RTN4, RUFY3, RUNX1T1, RUNX3, RUVBL1, RWDD3, RXRA, S100A11, S100A7, S100A8, S100A9, S100P, SACM1L, SAP30, SAR1A, SART1, SATB1, SCAMP1, SCARB1, SCCPDH, SCEL, SCG2, SCG5, SCGB2A1, SCN1A, SCN8A, SCP2, SCRN1, SDC1, SDCBP, SDHA, SDHB, SDHD, SDS, SEC23A, SEC24C, SEC24D, SEC61G, SEC63, SELP, SEMA3A, SEMA3B, SEMA6A, SENP6, SERPINA1, SERPINA6, SERPINC1, SERPINE1, SERPINI1, SERTAD2, SETDB1, SETX, SF3B1, SF3B2, SF3B3, SFPQ, SFRP1, SFRP4, SFTPC, SGCB, SGCE, SH3BP5, SH3GL2, SH3GL3, SHC1, SHC3, SI, SIAH1, SIM1, SIT1, SIX1, SIX2, SIX3, SKIC2, SKP2, SLA, SLAMF1, SLC11A1, SLC11A2, SLC12A2, SLC16A4, SLC17A1, SLC17A4, SLC18A2, SLC20A1, SLC22A4, SLC22A5, SLC24A1, SLC25A12, SLC25A13, SLC25A20, SLC25A24, SLC25A3, SLC25A36, SLC25A4, SLC26A1, SLC26A3, SLC26A4, SLC27A2, SLC2A3, SLC2A5, SLC31A1, SLC31A2, SLC33A1, SLC35A3, SLC37A4, SLC39A7, SLC43A1, SLC4A3, SLC5A12, SLC67A1, SLC6A15, SLC6A3, SLC7A1, SLC7A6, SLC7A7, SLC7A8, SLC8A1, SLCO1B3, SLCO2A1, SLITRK3, SLK, SLN, SMAD3, SMAD5, SMARCA2, SMARCA5, SMNDC1, SMPDL3B, SNAP91, SNAPC1, SNAPC4, SNCA, SNRK, SNRPA1, SNRPC, SNRPF, SNTB2, SNW1, SNX13, SNX19, SNX3, SNX7, SOCS2, SOD3, SORBS2, SORD, SORL1, SOS1, SOX11, SP1, SP100, SP4, SPA17, SPARC, SPARCL1, SPINK1, SPINK5, SPOCK2, SPOCK3, SPP1, SPR, SPRR1B, SPRY2, SPTBN1, SQLE, SQSTM1, SRF, SRM, SRPK1, SRPK2, SRRM1, SSB, SSBP2, SSR1, SSR2, ST18, ST3GAL4, ST3GAL5, ST8SIA1, ST8SIA4, STAC, STAMBP, STAR, STAT1, STAT2, STAT4, STAU2, STC1, STC2, STEAP1, STIL, STIM1, STK10, STK17A, STK3, STK38, STK39, STMN1, STMN2, STOML1, STRAP, STT3A, STX1A, STX6, STX7, STXBP1, SUCLA2, SULT1A1, SULT1C2, SUOX, SUPT3H, SV2B, SYCP1, SYN2, SYNCRIP, SYNGR3, SYNPO, SYT1, SYT17, TAC1, TACC1, TAF2, TAF6, TAGLN3, TAL1, TALDO1, TAOK2, TAP1, TAP2, TARBP2, TARDBP, TATDN2, TAX1BP1, TBC1D1, TBC1D4, TBC1D5, TBCA, TBCE, TBX19, TBX5, TCERG1, TCF21, TCF7, TCN1, TCOF1, TCP11L1, TDG, TDO2, TEAD4, TEK, TEP1, TERF2IP, TESK1, TF, TFAP2B, TFAP4, TFEC, TG, TGFA, TGFBI, TGM1, TGM4, TGOLN2, THBS1, THBS2, THBS4, THUMPD1, TIAL1, TIMP4, TLE1, TLE4, TLK1, TLL1, TLN1, TM2D1, TM9SF2, TMCC2, TMED10, TMED2, TMED5, TMEM106C, TMEM59, TMEM63A, TMOD1, TMPO, TNC, TNFAIP3, TNK2, TNKS, TNNI2, TNNT2, TNNT3, TNP1, TNPO1, TNXB, TOPORS, TP53BP1, TP53I11, TPBG, TPI1, TPP1, TPP2, TPR, TPST1, TRAF3IP2, TRAF3IP3, TRAF5, TRAK2, TRAM1, TRAM2, TRAP1, TRH, TRIM23, TRIM24, TRIM26, TRIM29, TRIM3, TRIM38, TRIP12, TRIP13, TROAP, TRPC3, TRPC6, TRPM1, TRPM3, TRPV5, TRPV6, TSC22D2, TSG101, TSN, TSPAN3, TSPAN9, TTC12, TTK, TTLL4, TTN, TUBB2A, TUFT1, TULP1, TUSC2, TXLNA, TXNRD1, TYR, TYRP1, UBAP2L, UBE2D3, UBE2L6, UBE2N, UBE3C, UBE4A, UBE4B, UBL3, UBR2, UCHL1, UCHL3, UGCG, UGDH, UGP2, UMOD, UMPS, UNC13B, UNC5C, UNG, UPF2, UPK3B, UPP1, UQCRB, UQCRC1, UQCRC2, UQCRQ, USH1C, USP13, USP20, USP5, USP8, USPL1, UST, UVRAG, VAMP3, VASH1, VAV2, VCL, VDR, VEGFB, VIL1, VIP, VIPR1, VNN1, VPS11, VPS13B, VPS13D, VPS26A, VPS33A, VRK1, VSNL1, WASF1, WBP4, WDHD1, WDR1, WDR37, WDR76, WDR77, WFS1, WHR1, WIPI2, WNK1, WNT10B, WNT2B, WNT4, WNT5A, WRN, WSB2, XCL1, YIF1A, YME1L1, YWHAZ, YY1, ZBTB11, ZBTB16, ZBTB17, ZBTB40, ZBTB6, ZDHHC24, ZFYVE9, ZHX2, ZMPSTE24, ZMYM4, ZNF148, ZNF195, ZNF197, ZNF202, ZNF212, ZNF239, ZNF354A, ZNF365, ZNF510, ZNF592, ZNF593, ZNF638, ZNF646, ZNF7, ZNF84, ZNHIT1, ZW10, ZYX

Column: Table_1.xlsx-UpDEGs_in_AD-GeneNames
Caption: and 206 upregulated genes in AD compared to the matched controls (Figure 2A and **Supplementary Table 1**)  Click here for additional data file
Genes (206): ABCA1, ABCC2, ACACB, ACSBG1, ACTA2, ADCY8, AEBP1, AFF1, AHR, ALDH1L1, ALDH6A1, ANGPT2, ANP32B, ANXA1, ANXA2, ARPC1B, ATF3, ATP1A2, B2M, BAMBI, BBOX1, BCL6, C8A, CAT, CAV1, CD180, CDH5, CEBPD, CEL, COL1A2, COL3A1, COL5A1, CPM, CPN1, CRIP1, CSPG4, CSRP1, CTDSP2, CTSH, CXCL1, CYP1A1, CYP1B1, DBT, DCN, DDIT4, DNALI1, DSP, DUSP1, ECM2, EDNRB, EFEMP2, EMP1, EMP2, ENG, EPAS1, EPS8, F10, F3, FGFR2, FGFR3, FGL2, FOXC1, FOXD1, FOXF1, FZD7, GADD45G, GAS1, GBP1, GEM, GJA1, GLI1, GLI3, GLUD1, GLUL, GNB3, GNG11, GNG12, GPNMB, GPRC5A, GPRC5B, GRTP1, GSN, HAAO, HDAC1, HK2, HK3, HOXC6, HSD11B2, HSD17B2, HSPB1, IFITM2, IFRD1, IGFBP5, IGFBP7, IL1R1, ISG20, ITGA1, ITGA10, ITGA5, ITGA6, ITGAV, ITGB1, ITPKB, KLKB1, LGALS3, LHX2, LIFR, LMNA, LPP, LRP10, LY75, MAFK, MAP4K4, MDM4, MELK, MERTK, MGP, MICB, MRAS, MST1R, MSX1, MT1G, MT1H, MT1X, MXI1, NDRG2, NET1, NFATC4, NFKBIA, NID1, NRG2, OMD, P2RY14, PAX6, PCOLCE, PCSK5, PDCL, PDK4, PHGDH, PLN, PLOD2, PMP2, PON2, PPFIBP1, PRDX6, PTMA, PTPN13, PTPRZ1, RAB11FIP3, RBM25, RBM6, RBPMS, REST, RFX4, RGR, RGS1, RHOBTB3, RPL3L, RYR3, S100A10, SAG, SDC3, SEMA3F, SERPINA3, SERPING1, SKI, SLC15A2, SLC16A1, SLC1A2, SLC1A3, SLC26A2, SLC2A1, SLC4A4, SLC6A12, SLCO2B1, SOX5, SSPN, STAB1, STATH, STK17B, SVIL, TAGLN, TAGLN2, TCIRG1, TEAD1, TES, TGFB3, TGFBR3, TJP2, TNFAIP6, TNFRSF11B, TNFRSF1B, TPD52L1, TPM2, TRIM14, TSPAN31, TSPAN8, TULP3, TXNIP, VCAM1, VIM, VWF, WIF1, YES1, ZBTB20, ZIC1

Column: Table_1.xlsx-Diagnostic_markers_Screening-WGCNA
Caption: and 206 upregulated genes in AD compared to the matched controls (Figure 2A and **Supplementary Table 1**)  Click here for additional data file
Genes (509): AADAC, AAMP, ABCA4, ABCB4, ABCB9, ABCC2, ABCC4, ABCC9, ACADL, ACRV1, ACSM3, ACTA1, ACTL6A, ACTN3, ACTR2, ADAM8, ADAM9, ADAMDEC1, ADK, AFM, AHR, AHSG, AIM2, ALDOB, ALOX5AP, ALPP, ANGPT1, ANK1, ANKRD1, ANKRD7, AP3B2, APC, API5, APOA1, APOBEC2, AQP3, AQP9, ARF6, ARFGEF1, ARG1, ARG2, ARHGDIB, ARHGDIG, ARIH1, ARIH2, ARPC1B, ATF6, ATP2A1, ATXN7, AVIL, BAG1, BAMBI, BBLN, BCKDK, BCL2A1, BCL2L11, BDNF, BMP1, BNIP1, BRDT, BST1, BUB1B, C1S, C5, C5orf22, C7, CA1, CACNA1H, CALB2, CALCRL, CAPG, CAV1, CBLN1, CCDC85B, CCNA2, CCNB2, CCND2, CCNE2, CD180, CD1B, CD1D, CD2, CD28, CD38, CD3E, CD5, CD6, CDC14A, CDC25A, CDKN3, CDX1, CDX2, CDYL, CEP135, CETP, CFI, CFTR, CHEK1, CHKA, CHML, CHST1, CIB2, CIITA, CKMT2, CLCA2, CLEC2B, CLPS, CNGA1, CNN3, COG5, COL7A1, COPB2, CORO2A, CPA1, CPB1, CPS1, CR1, CR2, CRHBP, CST6, CTH, CTNNBIP1, CTSC, CTSK, CUL2, CXCL13, CXCL2, CXCL6, CXCL9, CYP17A1, CYP3A4, CYP3A5, CYP4B1, DAO, DAZL, DCTN2, DDX10, DHCR7, DHX30, DIO1, DKK1, DMTF1, DNASE1, DNPEP, DNTT, DPEP1, DPF2, DPYS, DRC4, DUS4L, DUSP11, DUSP4, DYRK2, EDNRA, EHHADH, EML1, EMP1, ENPEP, ENPP1, EPHB4, ERCC3, ESPL1, ESR1, EXOSC9, EYA4, EZH2, F11, F12, F2, F2RL1, F5, FAAH, FABP1, FABP3, FABP4, FABP7, FADD, FBP2, FBXW2, FCN2, FDX1, FGF1, FGFBP1, FKBP4, FKBP6, FLI1, FMO3, FMO5, FNDC3A, FOLR1, FOXF1, FSCN1, FUCA1, FURIN, FUS, FXYD2, FZD7, GABRP, GABRR1, GALE, GALNT3, GATM, GC, GCG, GCNT1, GEM, GLB1L, GNE, GNG11, GNG4, GNL2, GOLGA4, GP2, GPR12, GPR176, GPSM3, GRK5, GRTP1, GSTM2, GSTP1, GTF2A2, GUCY2C, GZMA, HABP2, HAL, HAPLN1, HAS2, HCLS1, HDAC9, HFE, HIVEP1, HK3, HLA-DOB, HMBS, HMGCS2, HOXC6, HP, HPGD, HRG, HSD11B2, HSD17B2, HSD17B6, HSPA6, HTN1, HTR2B, HTR6, HYOU1, IFI6, IGF2R, IGFBP2, IKBKE, IL16, IL18, IL18R1, IL1R1, IL6, IL7R, IMPDH1, ING2, INHBB, INPPL1, INS, INSL4, IQGAP2, IRF6, ITGA10, ITGA2, ITGA4, ITGAM, ITIH2, ITIH3, ITPKB, ITPR3, KATNA1, KCNA5, KCNJ8, KIF21B, KLF9, KLHL18, KNG1, KRT7, KYNU, LAMB1, LAMC2, LIPC, LIPF, LMO1, LMO2, LOX, LRRC17, LSP1, LUM, LYZ, MAD2L1, MAN1A2, MASP1, MAT1A, MATN3, MCF2L, MCM2, MELK, MEOX2, MEP1A, MFAP2, MFN2, MGAM, MGAT2, MICB, MMP1, MMP12, MMP13, MMP2, MMP3, MMRN1, MNAT1, MNDA, MSX1, MSX2, MVP, MYB, MYL3, NDST4, NEUROD1, NFE2L2, NID1, NMB, NMI, NOVA1, NPPB, NPR1, NR1H4, NR1I3, NR4A2, NTS, NUCB2, ORM1, OSTF1, PAPPA, PAX2, PCBD1, PDE2A, PDE5A, PDE6A, PDE6D, PDE6H, PEX14, PF4, PGC, PHC2, PHF14, PHGDH, PHKB, PIGR, PIK3CG, PKD2, PLA2G1B, PLA2G5, PLCG2, PLK3, PLK4, PNLIPRP1, POLR2L, POSTN, PPFIA2, PPIC, PPOX, PPP1R2, PPP2R2A, PPP2R5A, PPP2R5B, PPP2R5D, PRG4, PRKCD, PRKCH, PRL, PRLR, PROM1, PSMC3, PTAFR, PTGS1, PTP4A1, PTPN22, PTPN3, PTPRCAP, PTPRN, RAD1, RAD51, RAG1, RALGPS1, RAP1A, RBM8A, RBP1, RBPMS, RDH16, REEP2, REG3A, RGS5, RORC, RPL3L, RPS6KA1, RRAD, RRM2, RUVBL1, SAG, SCCPDH, SCNN1A, SCNN1B, SDC1, SEC24D, SEC63, SELE, SELP, SEMA3B, SENP6, SERPINC1, SERPING1, SETX, SFRP1, SFRP4, SIT1, SIX3, SLA, SLAMF1, SLC11A1, SLC17A1, SLC17A4, SLC24A1, SLC25A20, SLC25A24, SLC2A1, SLC35A3, SLC43A1, SLC67A1, SLC6A15, SLC7A7, SLCO1B3, SLITRK3, SMARCA2, SNAPC4, SNX19, SP100, SPINK1, SPR, SPRR1B, SRM, SSBP2, STAC, STATH, STC2, STK17A, STK3, STX6, SYCP1, SYNCRIP, TBX19, TBX5, TCF21, TCL1B, TEP1, TFAP2B, TFAP4, TGM4, THBS1, TJP2, TLE4, TMED2, TNC, TNFAIP6, TNFRSF11B, TNNI2, TNNT3, TNP1, TP53BP1, TPST1, TRAF3IP2, TRAF3IP3, TRH, TRIM14, TRIM3, TRIP12, TROAP, TRPM1, TRPV6, TSPAN3, TTN, TYR, UBR2, UCHL3, UGT2B4, UMOD, UMPS, USP20, VAV2, VDR, VIL1, VPS11, VPS13D, VWF, WDR76, WNT10B, WNT2B, WNT4, XCL1, ZNF197, ZNF239, ZNF510, ZNF593, ZNF646, ZW10

Column: Table_1.xlsx-Diagnostic_markers_Screening-Unnamed_1
Caption: and 206 upregulated genes in AD compared to the matched controls (Figure 2A and **Supplementary Table 1**)  Click here for additional data file
Genes (29): ABCB6, AGPS, ANPEP, CD36, CROT, CYP27A1, DENND4C, DIO2, DRAP1, EPHA2, EPHX1, ETFDH, ETV5, GCH1, HLA-DMB, ILK, ITGB3BP, MSH6, MVK, PKMYT1, PPIF, RARRES1, RFC4, SPINK5, SUOX, TAGLN, THBS2, TULP3, USP5

Column: Table_1.xlsx-Diagnostic_markers_Screening-Unnamed_2
Caption: and 206 upregulated genes in AD compared to the matched controls (Figure 2A and **Supplementary Table 1**)  Click here for additional data file
Genes (89): ABCA1, ABCD4, ADRA2C, ARHGEF10, ATP6V0A2, BAP1, CAPN7, CHD4, CRTAP, CSK, CTDSPL, CYP2U1, DACH1, DGKG, DGKH, DHRS3, DIAPH1, DNAJC3, EIF4EBP2, ELMO1, EMILIN1, ESRRA, ETS1, EXT1, FOXF2, GADD45G, GOLGA2, HLA-F, HSDL2, ITGB1, IVD, KCNH2, LAMC1, LRCH3, LRP10, LTBP1, MDM4, MGAT1, MLXIP, MTHFR, MXD1, NDST2, NDUFS4, NEO1, NPAS2, NRL, PCCB, PCOLCE, PCSK5, PCYT1A, PDCL, PDGFRA, PEX10, PIGC, PLSCR1, PLXND1, PPP1R1A, PRKD1, PTPN4, RAD51AP1, RBMS3, RGS3, RHO, RHOG, S100A10, SKI, SKP2, SLC15A2, SLC7A6, SNTB2, SOS1, SP4, TAP1, TCN1, TEAD1, TNK2, TNNT2, TPP2, TRAF5, TRAM1, TRIM26, TRPV5, VPS13B, VPS33A, WHR1, ZBTB17, ZBTB40, ZFYVE9, ZNF202

Column: Table_1.xlsx-Diagnostic_markers_Screening-Unnamed_3
Caption: and 206 upregulated genes in AD compared to the matched controls (Figure 2A and **Supplementary Table 1**)  Click here for additional data file
Genes (346): ABCF3, ABHD2, ABL2, ABLIM3, ACIN1, ACTG2, ADAM28, ADCY7, ADCY8, ADH1C, ADRB2, AFP, AKAP6, ALDH1A3, ALDH1L1, ALKBH1, AMPD1, ANG, ANXA1, AP1S1, AP3B1, APOB, APOC3, AQP2, AQP8, ARFIP2, ARHGAP22, ARHGAP29, ARHGEF11, ARSB, ASL, ATF3, ATG9A, ATN1, BATF, BBOX1, BCL9, BHMT, BTRC, C4BPA, C8A, C9, CA6, CA9, CACNB2, CASP10, CASP8, CAV2, CBL, CCL21, CD1C, CD3G, CD53, CD5L, CD9, CDA, CDH15, CDH16, CDH3, CDK2AP2, CDK9, CEL, CENPE, CHST2, CILP, CIZ1, CKS2, CLCNKB, CLIC4, CNKSR1, CNOT8, COL15A1, COX6A2, CP, CPA2, CPA3, CPA4, CPT1A, CRIP1, CSPG4, CSRP3, CSTA, CTNNB1, CTSD, CUBN, CXCL12, CYB5R1, CYP11A1, DBF4, DES, DGKI, DNAJB12, DNAJC4, DNASE1L3, DPYD, DR1, DUSP2, DYRK3, E2F4, ECM2, EDN2, ELP4, EXTL1, FADS2, FAH, FBLN5, FBN2, FES, FGA, FGF4, FGFR2, FLT3, FMO1, FOSL2, FOXA1, FUT8, GAS2, GATA4, GBP1, GCHFR, GDF10, GFI1, GFRA2, GLI3, GNB3, GNG12, GPA33, GPNMB, GPR162, GPR37L1, GPT, GSN, GSTM1, GUCA1A, GYPA, GYPC, GZMK, H6PD, HBEGF, HEBP2, HEXA, HIP1, HPS1, HSD11B1, HSF1, HSPG2, HTN3, IGFBP1, IL10RA, IL1R2, IL1RAP, IL7, ING3, INPP5D, ISG20, ISL1, ITGA1, ITGA6, ITGA9, JAK1, JRK, KCNK3, KCNQ1, KCNS3, KIF22, KLHL20, KLKB1, LAD1, LAPTM5, LARP4, LDB1, LIMK1, LITAF, LMNB1, LMO7, LOXL1, LRP1, LRP2, LSM3, LSM5, LTBR, LY96, MAFK, MAN2C1, MAP2K2, MAP2K5, MAP3K11, MAP3K12, MAP4K2, MAPRE3, MARK2, MC1R, MDFI, ME3, MEIS1, MERTK, MLANA, MME, MOG, MPG, MPI, MRPL19, MST1R, MTMR11, MYF6, NAP1L4, NELL1, NET1, NFE2L3, NNT, NR0B2, NUDT1, NUFIP1, NUP133, NUP155, OTUD4, OVOL1, PARVA, PBX3, PCDH1, PDCD2, PDE1B, PDE4D, PDIA2, PDLIM5, PEX11A, PEX13, PGD, PIAS3, PIK3C2A, PIP, PITPNM1, PLA2G2A, PLAT, PLAU, PLEK, PML, PNLIP, POLD4, PPM1G, PPP1R12B, PRF1, PRKAA1, PRRX1, PRSS23, PSEN2, PSPH, PTGER4, PTGFR, PTK7, PTP4A3, PTPN6, PTPRB, PTPRG, PTX3, PYGM, QPCT, QPRT, RAB32, RAB3B, RAD54L, RASGRF1, RASSF1, RECK, REG1B, RGS14, RHOH, RIN1, RNASE1, RNASE2, RNF2, RPGRIP1, RPN1, RPS6KA4, S100A7, S100A9, SAP30, SCEL, SDC3, SDHB, SEMA4G, SEMA6A, SERPINA1, SETDB1, SI, SIM1, SLC16A1, SLC16A4, SLC18A2, SLC26A1, SLC26A3, SLC27A2, SLC29A2, SLC33A1, SLC37A4, SLC38A3, SLC6A12, SLC6A3, SLC7A8, SLCO2A1, SMAD3, SMPDL3B, SNAPC1, SNRPC, SNRPF, SOCS2, SOX5, SP1, SPI1, SRF, SSPN, ST18, STAR, STEAP1, STIL, STIM1, STT3A, SYNPO, TBC1D1, TCIRG1, TES, TG, TGM1, TMED5, TMEM63A, TNFRSF1B, TPM2, TRIM29, TRPM3, TSPAN9, TTC12, TUSC2, UBAP2L, UBE3C, UNC5C, USPL1, VIPR1, VNN1, WDR1, WNK1, YES1, ZDHHC24, ZNF212, ZNF354A, ZNF592, ZNF7
